Paper: PMC12286602
Gene lists read by software from the paper's tables and supplementary files (Rummagene). Names were converted to human gene symbols, whatever the organism studied; row order is not kept.

Column: elife-101153-supp2.xlsx-table_S2-T_cells
Genes (12): CD2 CD3D CD3E CD3G CD8A CD8B GZMA GZMB LAG3 NKG7 PDCD1 PRF1

Column: elife-101153-supp2.xlsx-table_S2-Macrophages
Genes (9): AIF1 C1QA C1QB CD14 CD163 CD86 CSF1R FCER1G TYROBP

Column: elife-101153-supp2.xlsx-table_S2-epithelial
Genes (10): EPCAM KRT14 KRT16 KRT17 KRT18 KRT19 KRT5 KRT6B KRT72 SFN

Column: elife-101153-supp2.xlsx-table_S2-Endothelial
Genes (7): CDH5 CLDN5 EGFL7 ESAM PECAM1 PLVAP VWF

Column: elife-101153-supp2.xlsx-table_S2-B_cells
Genes (7): BANK1 CD19 CD38 CD79A CD79B MS4A1 VPREB3

Column: elife-101153-supp2.xlsx-table_S2-NE
Genes (13): CD24 CHGA CHGB HES6 KRT8 SCG2 SCG3 SCG5 SCGN SOX4 STMN1 SYT1 TTR

Column: elife-101153-supp2.xlsx-table_S2-Fibroblast
Genes (6): ACTA2 COL1A1 COL1A2 FN1 TAGLN VIM

Column: elife-101153-supp2.xlsx-table_S2-Cell_Cycle
Genes (8): AURKA AURKB CDK1 CENPF MCM2 MKI67 TOP2A TROAP

Column: elife-101153-supp3.xlsx-Common-common
Genes (34): AKAP6 CADPS CDHR3 CDHR5 CHGA CHGB COBL CTNND2 DAB1 DACH1 DSCAM ELAPOR1 GPM6A HIPK2 KCNH6 KCNJ3 MS4A8 MYT1L PCLO PCSK2 PTPRN2 RAB3B RAB3C RIMBP2 RIMS2 SHTN1 SLC18A1 SLC38A11 SNTG1 ST18 STXBP5L SYT13 TPH1 UNC79

Column: elife-101153-supp3.xlsx-Subset-Specific-pattern_1
Genes (26): ATP5F1E BEX1 CALM1 CKB COX4I1 DDX24 ELOB EPCAM FAU FXYD3 GABARAP HSP90AA1 HSP90AB1 KRT8 MIF PCSK1N PEBP1 PHGR1 S100A6 SERF2 SERPINA1 SRP14 TAC1 TMEM59 TTR UBA52

Column: elife-101153-supp3.xlsx-Subset-Specific-pattern_2
Genes (22): AGBL4 DNAH14 GCNT2 GIPR GNAO1 KCNB2 KSR2 LMX1A LRIG1 MAPK10 MCF2L NBEA NFASC NRCAM NRG1 PTPRD RALGPS1 RGS7 SAMD12 SPATA13 STK33 ZMAT4

Column: elife-101153-supp3.xlsx-Subset-Specific-pattern_3
Genes (12): ABTB2 ADGRV1 FMN2 FREM1 HS6ST3 NCKAP5 PAM PDE4DIP SEMA6D SV2C TRPM3 UNC13B

Column: elife-101153-supp3.xlsx-Subset-Specific-pattern_4
Genes (9): CASZ1 MTSS1 PNPLA7 PTPRJ RABGEF1 RAP1GAP2 SIPA1L3 TTLL6 XYLT1

Column: elife-101153-supp3.xlsx-Subset-Specific-pattern_5
Genes (7): ATXN2 FRMD4B KIAA1217 MAST4 NAV2 PTPRT TRIM2

Column: elife-101153-supp3.xlsx-Subset-Specific-pattern_6
Genes (8): ANK3 DLG2 HIVEP3 KCNMA1 KCNMB2 RTN1 SPAG16 ST6GALNAC5

Column: elife-101153-supp3.xlsx-Subset-Specific-pattern_7
Genes (6): FGF13 KIRREL3 NLGN1 NRXN3 PCED1B PLD5

Column: elife-101153-supp3.xlsx-tumor-specific-SINET1
Genes (10): ATP1B1 BTG2 CALB1 CPEB4 EGR3 EGR4 ELF3 HSPA1B PEG3 PGRMC2

Column: elife-101153-supp3.xlsx-tumor-specific-SINET2
Genes (24): APOD CAMK2D ENDOD1 ERRFI1 FKBP5 FMO5 IDS ITM2C MT1E MT1F NAIP NEUROD1 OTULINL PPM1B RAMP1 SCG3 SEZ6L2 SLC37A4 STIM2 TEAD1 TFF3 TMEM141 TMX4 UGT2B7

Column: elife-101153-supp3.xlsx-tumor-specific-SINET4
Genes (22): ABCA5 CELF3 CNKSR3 CREB3L1 FAM163A GRIA3 LRFN2 MAPKAPK2 MYO7B NLGN1 PDZRN4 PHF21B PLPPR1 PLXNA2 PRKCA PRKG2 RET SLC24A2 SLC6A15 SMOC1 SYN2 XYLT1

Column: elife-101153-supp3.xlsx-tumor-specific-SINET5
Genes (15): CALCR DOCK8 HDAC9 KHDRBS2 KIF13B NALF1 NAV2 NBEA NEDD4L NEGR1 PCED1B RBM47 SYT1 TMEM108 ZNF385B

Column: elife-101153-supp3.xlsx-tumor-specific-SINET7
Genes (11): ABCB1 ATXN2 CLEC3A CSMD1 PRRC2C RBM25 SGSM1 SLC26A3 SLC7A2 TNK2 UNC13A

Column: elife-101153-supp3.xlsx-tumor-specific-SINET8
Genes (50): ABAT ABCA7 ABCC6 ACSL1 ANKS1B AP1G2 ATP2B2 CRY2 CSMD3 CTBP1 DENND2A DLG5 ENPP6 EPS8L2 EPS8L3 FBRSL1 FGFR3 FOXP4 GP1BB HNF4A ICA1 INTS4 KIAA1217 KIF1A LRIG1 MARCHF1 MLPH MYT1 NOL4L NSUN7 PLEKHA7 PLEKHG3 PLXNB1 PPL PPP6R2 SDK1 SGSM2 SHISA9 SLC12A8 SRRM3 STPG2 TAFA5 TBC1D1 TMEFF2 TPCN1 VAV2 VIL1 ZNF512B ZNF69 ZNF721

Column: elife-101153-supp3.xlsx-tumor-specific-SINET9
Genes (49): APOA1 ATP5F1E AZGP1 BEX2 BEX3 CALM1 COX4I1 COX5B COX6A1 COX7C COX8A CYP3A4 DDX24 DNAH5 DPEP1 ELOB FAU FAXDC2 GABARAP GPX4 H2AJ HINT1 HSP90AA1 HSP90AB1 HSPE1 IFI27 IFI27L2 LGALS4 MIF MROH2A NDUFA13 NDUFS5 PCDH20 PEBP1 PHACTR3 PKM PRDX5 QDPR REG4 S100A6 SERF2 SOD1 SPINT2 SRP14 TM4SF5 TMEM176B TMEM59 UBA52 UQCR10

Column: elife-101153-supp3.xlsx-tumor-specific-SINET10
Genes (121): ABCC5 ACOT12 ADAMTS2 AFF2 AHCYL2 ALCAM ANK2 ANKH ARHGEF28 ASTN1 BACE1 C6orf141 CADM1 CCBE1 CELF4 CERKL CERS6 CGNL1 CHD7 CHST8 CLVS1 CNGB1 CNTN4 CRACDL CRISPLD1 CYFIP2 CYRIB DCC DGKB DOC2B DTNA DZIP3 EBF3 EFNA5 EML6 ENPP1 ERC2 ERICH3 EYS FHIP1A FHOD3 FRY FSD1L FSTL4 GALNT13 GLYATL3 GNG7 GRAMD1B GRAMD2B GRIK2 GRIP1 GRK3 GYG2 HECW2 IGDCC3 INSYN2A KCNQ3 KIAA0408 KIAA1549 KIAA1549L L3MBTL4 LDB3 LMO1 LRP8 MAGI1 MAP1B MAP3K4 MAP6 MAPK4 MARCHF4 MARK1 MBOAT2 MCOLN3 MEGF11 MLXIPL MTCL3 MYO16 NALCN NINL NOL4 NOS1AP NYAP2 PDE4DIP PEX5L PLCL2 PLCXD3 PLXNC1 PPP1R14C PPP1R9A PSD3 PTPRJ RAB26 RAPGEF4 RGS9 RNF130 ROR1 SATB2 SH3GL2 SHANK2 SLC16A9 SLC29A4 SMIM35 SNAP91 SOBP SORL1 SOX6 SVOP TENM1 TMEM196 TMPRSS6 TNIK TNS3 TSPAN5 TTC3 UNC13B VAT1L VWC2L VWDE WASF3 ZFHX3 ZNF608

Column: elife-101153-supp4.xlsx-NE-Gene_EPI
Genes (142): ACTB ACTG1 APOD ARF1 ATF3 ATP5F1E ATP5MC2 ATP6V0C ATP6V1G1 B2M BEX1 BEX3 BTG2 CALB1 CALM1 CALM2 CALR CAMK2N1 CCNI CD164 CD59 CD63 CD74 CFL1 CKB COX4I1 COX6C COX7C COX8A CST3 DNAJA1 DNAJB1 EEF1A1 EEF1G EGR1 EID1 EIF1 EIF4A1 EIF4A2 ELOB EPCAM FAU FOS FOSB FTH1 FTL FXYD3 GABARAP GABARAPL2 GAPDH GPX4 H3-3A H3-3B HINT1 HLA-A HLA-B HMGN2 HNRNPA1 HNRNPK HSP90AA1 HSP90AB1 HSP90B1 HSPA1A HSPA1B HSPA5 HSPA8 HSPB1 HSPD1 HSPH1 ITM2B ITM2C JUN JUND KCTD12 KRT8 MARCKS MAT2A MIF MT1E MT2A MYL6 NACA NDUFA13 NNMT NPM1 NPW OAZ1 PABPC1 PCSK1 PCSK1N PDIA3 PEBP1 PFDN5 PHGR1 PNRC1 PPIA PSAP PTMA RACK1 RGS2 RGS5 RHOB RNASEK S100A10 S100A6 SARAF SCG2 SCG3 SELENOK SELENOP SERF2 SERINC1 SERPINA1 SET SKP1 SOX4 SPINT2 SRP14 SSR4 ST13 SUMO2 TAC1 TAGLN2 TENT5A TMA7 TMBIM6 TMEM59 TMSB10 TMSB4X TOMM7 TPT1 TTR TUBA1A TXNIP UBA52 UBB UBC UQCR11 UQCRB VAMP2 YWHAB ZFP36

Column: elife-101153-supp4.xlsx-NE-Gene_NEU
Genes (113): ABLIM2 ADARB2 AGAP1 AGBL4 AHCYL2 AMBRA1 ARMH1 ASIC2 ASTN2 ATXN7L1 BBS9 BCAS3 BTBD9 CACNA1A CACNA1B CACNA1C CACNB2 CCSER1 CECR2 CLEC3A CNTNAP5 CROCC CSMD1 CTNNA2 CTNNA3 CTNND2 DAB1 DCC DENND1A DLG2 DNAH12 DPH6 DPP10 DSCAM ERC1 EXOC6B EYA2 FAAH2 FAM135B GPHN GPR39 HIVEP3 HS6ST3 IL1RAPL1 IMMP2L INVS KCNB2 KCNH7 KCNIP1 KCNMB2 KIRREL3 KLHL29 KSR2 LARGE1 LRMDA LRP1B LSAMP MACROD2 MAML3 MARCHF1 MCTP1 NAALADL2 NALF1 NAV3 NCAM1 NPAS3 NRG1 NRXN1 PARD3 PARD3B PCED1B PDE10A PLD5 PNPLA7 PRICKLE1 PRKN PTPRD PTPRN2 PTPRT RABGEF1 RAD51B RAP1GAP2 RBFOX1 RFX2 RGS7 RIMS2 RORA RYR2 SDK1 SEMA6D SETBP1 SHISA9 SLC39A11 SMG6 SMYD3 SNED1 SNTG1 SORCS2 SPAG16 STPG2 STXBP5L TNR TRPM3 TTC28 TTC6 TTC7B TTLL6 TYW1B UTY WWOX XYLT1 ZMAT4 ZSWIM5

Column: elife-101153-supp4.xlsx-B_cells-Gene_EPI
Genes (132): ACTB ACTG1 ANP32B ARHGDIB ARPC5 ATP5F1D ATP5F1E ATP5MC2 ATP5MC3 ATP5MG ATP6V1G1 BIRC3 BTF3 BTG1 CACYBP CALR CBX3 CD52 CD79A CD79B CFL1 CHCHD10 CHCHD2 CLIC1 CNN2 CORO1A COX4I1 COX5B COX6A1 COX6C COX7C COXFA4 CRIP1 CXCR4 DNAJB1 DUT DYNLL1 EEF1A1 EEF1B2 EEF1G EEF2 EGR1 EIF1 EIF1AX EIF3F EIF5A ENO1 FAU FOS FTH1 FTL GABARAP GAPDH GMFG GNG5 GSTP1 H2AZ1 H2AZ2 H3-3A H3-3B H4C3 HLA-DRA HMGB1 HMGB2 HMGN2 HSP90AA1 HSP90AB1 HSPB1 HSPD1 HSPE1 IER2 IL7R ITGAE JCHAIN JUNB JUND LSM7 LTB MARCKSL1 MIF MT2A MYL12A MYL12B MYL6 NACA NDUFA11 NDUFA13 NME2 NPM1 OST4 PARK7 PFN1 PPDPF PPIA PRDX1 PSMA7 PSME1 PTMA RAC2 RACK1 RAN S100A10 SERF2 SERP1 SET SH3BGRL3 SLC25A6 SNRPD2 SNU13 SRGN SRP14 SRSF3 SSR4 SUMO2 TCL1A TMA7 TMSB10 TMSB4X TNFAIP3 TOMM7 TPI1 TPT1 TUBA1B TUBB UBA52 UBB UQCRB UQCRH VPREB3 WAS YWHAB ZFP36L2

Column: elife-101153-supp4.xlsx-B_cells-Gene_NEU
Genes (132): ABL1 AFDN AHCYL2 AKT3 ANKS1A ANTXR2 AOPEP ARB2A ARHGAP26 ARL15 ASAP1 ATXN1 AUH AUTS2 BBS9 BCAS3 BICD1 CAMKMT CASK CCDC7 CCNY CCSER1 CDK14 CDK17 CDKAL1 CEP128 CHGA CHST15 COMMD10 COP1 CRADD CTNNA1 DCC DENND1A DENND5B DIAPH2 DIS3L2 DLG2 DPH6 DPYD DYM EHBP1 ELMO1 EPB41L4A ERC1 ETV6 EXOC4 EXOC6B FAAH2 FAF1 FAM120B FARS2 FBXL17 FCHSD2 FER FHIT FOCAD FUT8 GAB1 GALK2 GPHN GRK5 IGF1R IL15 IMMP2L KDM4C KIAA1328 KLF12 L3MBTL4 LAMC1 LARGE1 LRBA LRMDA LRP1B MACROD2 MAML2 MAPK8 MED13L MGAT5 MTSS1 MYO1D NAV2 NBAS NBEA NCOA1 NR3C2 OSBPL10 PCCA PDE4D PDE8A PDSS2 PEAK1 PELI2 PRH1 PRKG1 PRKN PTPRK RAD51B RALGAPA2 RAPGEF4 RFX3 SAMD12 SBF2 SCAPER SCFD2 SCMH1 SFMBT2 SIK3 SMYD3 SNED1 SPIDR ST6GALNAC3 STAG1 SUPT3H TBC1D9 TMEM117 TRAPPC9 TRIO TSHZ2 TVP23C UBE3D UBR3 UTRN VAV3 VPS13B WDR7 WWOX ZBTB20 ZDHHC14 ZEB1 ZFAND3 ZNF407

Column: elife-101153-supp4.xlsx-T_cells-Gene_EPI
Genes (65): ACTB ACTG1 APRT ARF6 ATP5F1E ATP5MC2 ATP5MC3 ATP5MG ATP6V1G1 BTF3 BZW1 CALR CFL1 CLIC1 CORO1B COX4I1 COX5B COX6A1 COX7C CRIP1 CXCL13 EEF1A1 EEF1B2 EEF1G EIF1 FAU FOS FTH1 FTL GABARAP GAPDH GSTP1 H2AZ1 HSPA5 IFITM2 IFITM3 MIF MT2A MYL6 NACA NME2 OST4 PFN1 PPDPF PPIA PPIB PSME1 PTMA RACK1 RAN S100A11 S100A4 SEC61B SERF2 SH3BGRL3 SLC25A6 SOCS1 SOCS3 SRP14 SUMO2 TMSB10 TMSB4X TPI1 TPT1 UBA52

Column: elife-101153-supp4.xlsx-T_cells-Gene_NEU
Genes (69): ADK AKT3 ANK3 ANTXR2 ARHGAP15 ARHGAP26 ARHGEF18 ATG7 ATP10A ATP9B CAMK1D CAMKMT CHGA CSGALNACT1 DOCK10 DPYD DYRK1A ELMO1 EXOC6B EXT1 FARS2 FOXN3 GALNT10 GNLY GPATCH8 GPHN HEATR5B IMMP2L JAZF1 KDM4C KLRG1 MGAT5 MPP7 NELL2 NLRC5 PARP8 PATJ PBX3 PCNX2 PDE3B PIK3R5 PLCL2 PRKAG2 PTBP2 PTK2B RAD51B RASA3 RFTN1 RFX3 RPTOR SAMD3 SBF2 SCFD2 SETBP1 SLC39A11 SLC9A9 SLFN12L SMG6 SORL1 STK39 STX8 TRAPPC9 TRERF1 UBR3 WDPCP WWOX XYLT1 ZNF407 ZNF609

Column: elife-101153-supp4.xlsx-Macrophage-Gene_EPI
Genes (140): ACTB ACTG1 ADM AIF1 APOE AREG ARL6IP1 ARPC4 ATP5F1E ATP5MC2 ATP5MG ATP6V0C B2M BAG3 BASP1 BCL2A1 BTF3 BTG1 C1QA C1QB CACYBP CALM1 CALR CCL3 CCL4 CD48 CD63 CEBPB CFL1 CHCHD2 CLIC1 COX4I1 COXFA4L3 CST3 CSTB CTSD CTSL CXCL2 CXCL3 CXCL8 DNAJA1 DNAJB1 DUSP2 DUSP6 EEF1A1 EEF1B2 EEF1G EEF2 EGR1 EHD1 EIF1 EMP3 EREG FABP5 FAU FCER1G FOSB FPR1 FTH1 FTL G0S2 GAPDH GNG5 GPX4 GSTP1 H3-3A H3-3B HBEGF HES1 HINT1 HSP90AA1 HSP90AB1 HSPA1A HSPA1B HSPA5 HSPA8 HSPB1 HSPD1 ICAM1 ID2 IER2 IER5 IFITM3 IGSF6 IL10 IL1B JUN KLF2 LGALS1 LYZ MAFB MARCKS MIF MMP19 MT2A MYL12A MYL6 NACA NME2 NPC2 NPM1 PCBP1 PFN1 PIM1 PIM3 PPIB PRELID1 PSMA7 PTGDS PTGS2 PTMA RAC2 RACK1 RHOB RHOG RNASEK S100A10 S100A11 S100A6 S100A8 S100A9 SEC61B SERPINA1 SET SH3BGRL3 SOCS3 SOD2 SRSF3 TAF10 TIMP1 TMBIM6 TMSB10 TMSB4X TNF TPI1 TPT1 TUBA1B UBA52 UBB ZFAND2A

Column: elife-101153-supp4.xlsx-Macrophage-Gene_NEU
Genes (251): ABR ADAM28 ADK AFF3 AHCYL2 ANK3 ANKRD44 APBA1 ARB2A ARHGAP10 ARHGAP15 ARHGAP22 ARHGAP24 ARHGAP25 ARHGAP26 ARHGAP6 ARHGEF10L ARHGEF7 ARL15 ARMH3 ASAP1 ATG7 ATM ATP8B4 ATP9B ATRN ATXN1 ATXN7L1 AUTS2 BABAM2 BBS9 BMP2K BTBD9 CAMK1D CAMKMT CASK CBLB CCDC170 CCSER1 CDK14 CDKAL1 CDYL CHST11 CIITA CLASP1 CLEC16A CLEC2D CPEB3 CPED1 CSF2RA CUX1 CYTH1 DAPK1 DENND1A DENND4A DHRSX DIAPH2 DIP2B DISC1 DISP1 DNAAF9 DOCK1 DOCK4 DOCK8 DPYD DTNA DTNBP1 DUSP16 EHMT1 ELMO1 ELP3 ENTPD1 ERC1 ESR1 ETV6 EXOC4 EXOC6B FAF1 FAM135A FAM53B FBXL17 FCHSD2 FER FGF13 FHIT FMN1 FOCAD FOXN3 FRMD4A GAB2 GALNT10 GAS7 GBF1 GLCCI1 GMDS GNA12 GNAQ GPHN GRK5 HDAC4 HDAC8 HDAC9 HMBOX1 HTT IMMP2L INVS IQGAP2 ITPR2 JAK2 JAZF1 JMJD1C KAT6B KCNQ1 KDM4C KIF16B KMT2C L3MBTL4 LDLRAD4 LRBA LRCH1 LRMDA LYPLAL1 MAML2 MAML3 MAP2K5 MAP4K4 MAPK8 MBD5 MBNL2 MBP MGAT5 MICAL2 MINK1 MOB3B MS4A4E MTHFD1L MTSS1 MVB12B MYO1E MYO5A N4BP2L2 NAV2 NBAS NCKAP5 NCOA1 NCOA2 NEK6 NLRP1 NUBPL OSBPL1A OSBPL3 PACS1 PARP8 PBX3 PCCA PDGFC PEAK1 PELI2 PIAS1 PIP5K1A PITPNC1 PLCB1 PLCL2 PLEKHM3 PLXDC2 PPM1L PPP1R12B PRIM2 PRKAG2 PRKCA PRKN PSD3 PTPRM RABGAP1L RAD51B RAP1GAP2 RASA1 RCOR1 RERE RFX3 RFX7 RIC1 RNF111 RTN1 RUNX1 SBF2 SCFD2 SCN9A SFMBT2 SGMS1 SIK3 SIPA1L3 SLC39A11 SLC8A1 SLC9A9 SMG6 SMYD3 SND1 SNX29 SOS1 SPIDR SREBF2 SRGAP2 SRGAP3 SSBP2 ST3GAL1 STAG1 STARD13 STX7 SUFU SUMF1 SUPT3H SYNE1 TBC1D22A TBC1D5 TBL1X TCF12 TFEC THADA TMCC1 TMTC2 TPCN1 TPK1 TRAK1 TRAPPC9 TRIO UBE2E2 UBE3C UBR2 UMAD1 USP15 USP24 UST UTRN UVRAG VAV3 VPS13B VPS8 VTI1A VWA8 WDFY4 WDR7 WWOX XYLT1 ZBTB20 ZFAND3 ZNF407 ZNF638 ZNF710 ZNF804A ZNRF2

Column: elife-101153-supp4.xlsx-Endothelial-Gene_EPI
Genes (28): ATP5F1E C11orf96 C2CD4B CD44 DNAJB1 EEF1B2 FAU FTH1 FTL HSP90AA1 HSPA1A HSPA1B HSPA6 ID2 MIF MT1X MT2A NME2 POLR2L SEC61G SELENOM SOD2 TAGLN TIMP1 TMSB10 TPT1 UBA52 UBB

Column: elife-101153-supp4.xlsx-Endothelial-Gene_NEU
Genes (188): ABCB1 ABCC4 ABI3BP ADAMTS6 ADAMTSL1 ADARB1 AGAP1 AMBRA1 ANO2 AOPEP APBB2 ARHGEF28 ARHGEF3 ARL15 ATP9B ATXN7L1 BABAM2 BBS9 BNC2 BTBD9 CACHD1 CACNA1C CAMK1D CAMKMT CCDC7 CCDC85A CCSER1 CDH13 CDKAL1 CHRM3 CHSY3 CMIP COMMD10 COP1 CYTH1 DACH1 DENND1A DIAPH2 DIP2B DLG2 DNM3 DOCK1 DOCK4 DPYD DYM EEPD1 EFNA5 ELMO1 ETV6 EXOC4 EXOC6B FAF1 FAM120B FARS2 FBXL17 FBXL7 FBXO11 FGF13 FMNL3 FOXN3 FOXO1 FRMD4B FRY FUT8 GAB1 GLIS3 GMDS GPHN GRK5 GSE1 GSK3B GULP1 HDAC4 HDAC9 HIVEP2 HOXD3 IMMP2L INVS IQCJ-SCHIP1 ITPR2 KALRN KIAA1671 KIF13B LARGE1 LDB2 LDLRAD4 LIMCH1 LRBA LRMDA LRP1B LRRC1 MAGI1 MAGI2 MAML3 MAPK8 MBD5 MCTP1 MECOM MIPOL1 MLLT3 MRTFA MYO1D MYO1E MYRIP NAALADL2 NALF1 NAV3 NBEA NKAIN2 NR3C2 NRG3 NXN PARD3 PARD3B PCCA PDE10A PDE3A PDE4D PDE8A PDZD2 PEAK1 PELI2 PHLPP1 PITPNC1 PLCB1 PLCB4 PLD1 PLXDC2 PPARG PPP1R16B PRKN PTK2 PTPRG PTPRM RABGAP1L RAD51B RALGAPA2 RAPGEF2 RAPGEF4 RASGRF2 RBFOX2 RBMS3 RFX2 RFX3 RYR2 RYR3 SCFD2 SH3PXD2B SH3RF3 SIK3 SMYD3 SNED1 SNTG2 SORBS1 SORBS2 SOX5 SPATA13 ST6GALNAC3 STAG1 STARD9 SULF1 SUPT3H TACR1 TANC2 TBC1D22A TBC1D8 TBCK THSD7A TLL1 TMTC1 TMTC2 TNKS TPO TRAPPC9 TRIO TTC28 ULK4 USP34 UTRN UTY VEGFC VTI1A WDR70 WWOX XPR1 ZFAND3 ZFPM2 ZNF407

Column: elife-101153-supp4.xlsx-Fibroblast-Gene_EPI
Genes (98): ADAMDEC1 APOD APOE ATP5F1E B2M BTF3 BTG1 C11orf96 CCL2 CD302 CD63 CEBPB CFD COX4I1 CST3 CTSC CXCL1 CXCL14 CXCL2 CXCL3 CXCL8 DNAJA1 DNAJB1 EEF1A1 EEF1B2 EEF1D EEF1G EGR1 EGR3 EID1 EIF1 FAU FOSB FTH1 FTL GAPDH GSTP1 H3-3A H3-3B HINT1 HSP90AA1 HSP90AB1 HSPA1A HSPA1B HSPA8 HSPB1 HSPE1 IER2 IER3 IFITM2 IFITM3 IRF1 JUNB LGALS1 LUM MAFF MIF MT1X MT2A MYC MYL12A MYL12B NACA NFKBIA NME2 PFDN5 PFN1 PHLDA1 PIM3 PLA2G2A PNRC1 PPIA PPIB PTGDS PTMA RACK1 RNASEK S100A10 S100A11 S100A6 SELENOM SERF2 SET SFRP1 SOCS3 SOD2 SOX4 SRP14 SSR4 SUMO2 TFPI2 TIMP1 TMEM176A TMSB10 TMSB4X TPT1 UBA52 UBB

Column: elife-101153-supp4.xlsx-Fibroblast-Gene_NEU
Genes (230): ABCA10 ADARB1 ADCY9 ADGRB3 ADGRL3 AFF3 AGAP1 AHCYL2 AKAP6 AMBRA1 ANKRD36 ANKS1B AOPEP APBB2 ARHGAP10 ARHGAP26 ARHGAP32 ARHGEF10L ARHGEF28 ARHGEF7 ARL15 ASAP2 ASTN2 ATP10A AUTS2 BABAM2 BACH2 BBS9 BCAS3 BCL2 BNC2 BTBD9 CACNA1C CACNB2 CADM2 CADPS2 CAMKMT CCDC171 CDH13 CDH19 CDK14 CDKAL1 CEP112 CHSY3 CLASP2 COL11A1 COL21A1 COL8A1 CRADD CSGALNACT1 CSRNP3 CTIF CTNNA3 DENND1A DIP2B DIP2C DISC1 DLC1 DLG2 DMD DNM3 DOCK4 DOCK9 DPYD DTNA DYNC1I1 DYNC2H1 EBF1 EBF2 EDA EHBP1 ERBB4 ERC1 ERG EXOC4 EXOC6B FAF1 FBXL17 FBXL7 FBXO42 FCHSD2 FER FHIT FMNL2 FOCAD FOXP2 FREM1 FRMD3 FRMD5 FRY FTO GAB1 GAB2 GALNT17 GLI2 GMDS GPC6 GPHN HIP1 HMCN1 IL1RAPL1 IMMP2L INVS ITGA11 ITGBL1 ITPR2 KALRN KCND2 KCNIP1 KCNMA1 KCNT2 KIAA1328 KIRREL3 KLF12 LAMA2 LARGE1 LDLRAD4 LRBA LRMDA LRP1B MACROD2 MAGI1 MAGI2 MAML3 MAP2K5 MBD5 MICAL3 MON2 MRTFA MYO1D NAALADL2 NALCN NAV2 NAV3 NCKAP5 NHS NHSL2 NLGN1 NPAS3 NR3C2 NRXN1 NRXN3 NTRK3 OPHN1 PARD3 PARD3B PCCA PCDH9 PCSK5 PDE3A PDZD2 PDZRN3 PDZRN4 PHLPP1 PKNOX2 PLCB1 PLCB4 PLCL1 PPFIA2 PPP2R2B PRELID2 PRKCA PRKCE PRKD1 PRKG1 PRKN PTK2 PTPRD PTPRJ RAD51B RAPGEF2 RASAL2 RASGRF2 RBFOX1 RCAN2 RFX3 RGS6 RIC1 ROBO2 ROR1 RORA RUNX2 RYR2 SLC24A3 SLC39A11 SMURF1 SMYD3 SNX29 SORBS1 SORBS2 SOX5 SPECC1 STAG1 STARD13 STK39 SUGCT SUPT3H TANC2 TBC1D5 TBCK TENM2 TENM3 TENM4 THSD4 TIAM2 TMCC1 TMEM117 TMEM135 TNKS TRIO TTC28 UACA UBE2E2 UBR3 ULK4 UNC5C USP54 USP9Y UTY VPS13B VPS13D VTI1A WDPCP WWOX XYLT1 ZBTB7C ZCCHC7 ZFPM2 ZNF407 ZNF438

Column: elife-101153-supp4.xlsx-intersect_EPI-all_cell_types
Genes (9): ATP5F1E FAU FTH1 FTL MIF MT2A TMSB10 TPT1 UBA52

Column: elife-101153-supp4.xlsx-intersect_NEU-all_cell_types
Genes (5): EXOC6B GPHN IMMP2L RAD51B WWOX

Column: elife-101153-supp4.xlsx-bulk-Gene; elife-101153-supp4.xlsx-bulk-delabel
Genes (788): AASS ABCA1 ABCA5 ABCA7 ABCC5 ABCD4 ABLIM2 ABLIM3 ACACB ACADS ACAP3 ACIN1 ACSL1 ADAM19 ADCY2 ADGRV1 AFDN AFF4 AGAP4 AGAP5 AGAP9 AGBL4 AGO4 AGPAT2 AGR2 AHCY AHI1 AKAP13 AKAP9 AKT2 ALB ALG13 ALMS1 ALPK3 AMBRA1 AMY1A AMY2A AMY2B ANAPC4 ANKRD10 ANKRD12 ANKRD18A ANKRD30BL ANKRD36 ANKRD36B ANKZF1 ANXA2 AP1G2 APLP2 APOO APPL2 ARFGAP1 ARFGEF3 ARGLU1 ARHGAP33 ARHGEF26 ARHGEF7 ARL14EPL ARMCX4 ARMH1 ARVCF ASH1L ASPH ATAD2 ATG14 ATG2B ATM ATOSA ATP13A3 ATP13A5 ATP5F1D ATR ATXN7 AURKAIP1 B2M BAIAP2L1 BAZ2B BDP1 BEAN1 BIRC6 BIVM BLTP1 BOD1L1 BPTF BRCA1 BRD8 BRSK2 BRWD1 BSG BSN BTAF1 C11orf65 C12orf57 C1QA C2CD3 C2CD5 C5orf34 C8orf44-SGK3 CACNA1A CACNA1B CACNA1C CACNA1D CACNA2D1 CACNB2 CADPS CALCR CAMK1D CAMK2B CAPRIN2 CBFA2T2 CBR1 CCAR1 CCDC14 CCDC158 CCDC183 CCDC186 CCDC57 CCDC66 CCDC88A CCDC93 CCL3L1 CCL3L3 CCNL1 CCNL2 CCNT2 CCP110 CCR6 CD151 CD68 CDH17 CDHR3 CDK10 CELF3 CELSR3 CENATAC CEP126 CEP164 CEP170 CEP290 CEP95 CES4A CFAP44 CFAP70 CFL1 CGNL1 CHCHD3 CHD1 CHD6 CHFR CHGB CHKA CHPF CIBAR1 CKLF CLASP2 CLASRP CLCN5 CLCN6 CLDN3 CLDN4 CLEC18C CLK1 CLK4 CLOCK CNTRL COL5A2 CPEB4 CPSF1 CREBZF CRLF3 CRTC1 CSAD CSF1R CSMD2 CST3 CTC1 CYP2C19 CYP2C9 CYP2E1 CYP3A5 CYP4F3 D2HGDH DAAM1 DACH2 DBI DCAF16 DCUN1D4 DDX17 DDX5 DENND11 DES DGKH DGKI DHCR24 DICER1 DIP2A DIP2C DLG2 DLG5 DMXL1 DMXL2 DNAAF9 DNAH1 DNHD1 DOCK6 DOP1A DOT1L DPY19L2 DSCAM DST DTL DYNC2H1 DYNC2I1 DZIP3 EBF4 ECHDC2 ECI1 ECM1 EEF1A1 EEF1B2 EEF1G EFHC1 EFHD2 EIF5A ELL3 ELMO1 ELOB ELP1 EML5 EML6 ENOSF1 EP400 EPCAM EPG5 EPOR EVL FAM135B FAM156A FAM184A FAM193B FAM47E FAR1 FAU FBXW7 FCGRT FDFT1 FGG FNBP4 FRY FSD1L FTH1 FTL FXYD3 FYRD1 GABBR2 GARRE1 GATAD1 GGT7 GHR GIGYF1 GIPR GK5 GOLGA8A GOLGA8B GPATCH8 GPR179 GPX1 GRB10 GRIA2 GRIA3 GRK3 GSAP GSTO2 GTF2H2 GTF2H2C GTF2IRD2 GTF2IRD2B H1-10 H2AJ HDAC9 HECTD4 HERC1 HERC4 HFM1 HIGD1A HIPK2 HNRNPH1 HOOK3 HOPX HOXC4 HP HPCAL1 HPR HS6ST3 HSPB1 ICA1 ICA1L ICE1 IFI6 IFRD1 IFT80 IHH IL18R1 IL2RG INPP5B INTS10 INTS3 IQCJ-SCHIP1 IQSEC3 IRAK4 JAKMIP2 JMJD1C KATNIP KCNMB2 KHDC4 KIAA0408 KIAA1217 KIAA2013 KIDINS220 KIF3A KIF5A KIF5C KLHL29 KRIT1 KRT8 KSR2 LAMA5 LAMB1 LCORL LDLRAD4 LENG8 LGALS1 LGALS3BP LGALS4 LMBR1L LONRF2 LRP1B LRRC37A3 LRRC37B LUC7L3 LYST MACF1 MAGI1 MAN2C1 MAOA MAP3K12 MAP3K4 MAP3K7 MAP4K5 MAP6 MAPK10 MAPK8IP3 MARCHF6 MARCKS MARK1 MARK3 MAST4 MATCAP1 MBD3L3 MCOLN3 MDK MDM4 MED23 MEGF11 MEP1A MICAL1 MICAL3 MICALL2 MIF MISP MKNK1 MLLT10 MLLT6 MLXIPL MON2 MROH7 MS4A8 MSI2 MTCL3 MVP MYCBP2 MYEF2 MYH10 MYL6 MYL9 MYO19 MYO5C MYOM3 MYSM1 MYT1 MYT1L MZF1 N4BP2L1 N4BP2L2 NACA NAIP NALCN NAV1 NAV2 NBEA NBEAL1 NBEAL2 NBPF1 NCAM1 NFASC NFAT5 NFKBIZ NHLRC3 NIN NINL NIPBL NIPSNAP3B NKTR NLRC5 NME1-NME2 NME2 NOP53 NPHP3 NPIPA1 NPIPB13 NPIPB3 NPIPB5 NPW NR2C1 NRBP2 NSD1 NSD2 NT5DC3 ODF2L OFD1 OGA OGT OOEP ORM1 OST4 OTUD4 PACS2 PAK3 PAM PAN2 PAN3 PARP14 PARP6 PATJ PAXBP1 PCGF3 PCLO PCNT PCNX2 PCSK1N PDE4D PDE4DIP PDE8A PEBP1 PEG3 PER2 PER3 PEX1 PFKFB1 PFN1 PHB1 PHF20L1 PHGR1 PHIP PHLDB2 PI4KA PIK3C2A PIKFYVE PILRB PITPNM2 PKD1 PKD2 PLA2G6 PLAAT4 PLCB4 PLCG1 PLEKHH1 PLS1 PLXNB1 PNISR PNN PNPLA7 POGZ POLA1 POLQ PPDPF PPFIBP1 PPIB PPIP5K2 PPP1R3E PPWD1 PRDX1 PRDX5 PRKCA PRLR PRP4K PRPF3 PRPF38B PRPF39 PRRC2C PRUNE2 PTBP2 PTPN3 PTPRS PTPRT R3HDM1 RAB28 RAB2B RAB3B RABGEF1 RALGAPA1 RALGAPA2 RALGPS1 RAPGEF2 RAPGEF4 RASA1 RASAL2 RBM25 RBM33 RBM39 RBM5 RBM6 RCAN3 RELCH RET REV1 REV3L RGL3 RGPD1 RGPD3 RGPD5 RGPD6 RGPD8 RGS7BP RHOC RIC3 RIIAD1 RIMBP2 RIMKLB RIMS2 RNF213 RNPC3 ROCK1 RORA RTEL1 RUBCN RUFY3 S100A10 S100A11 S100A6 S100PBP SCGN SCN3A SDC1 SDK2 SEC61A2 SECISBP2 SELENOM SELENOO SELENOW SENP5 SENP7 SEPHS2 SERF2 SERPINA12 SETBP1 SETD5 SF3B1 SGK2 SGSM2 SH3BGRL SH3BGRL3 SH3PXD2A SHANK3 SHC2 SHTN1 SIN3B SLC18A2 SLC23A2 SLC24A5 SLC25A27 SLC25A36 SLC25A46 SLC25A5 SLC25A6 SLC34A3 SLC35F1 SLC38A11 SLC40A1 SLC5A9 SLC6A15 SLC7A2 SLC9A8 SLCO5A1 SLF2 SMC5 SMC6 SMCHD1 SMG1 SMIM24 SNAP25 SNAP91 SNED1 SPAG16 SPAG9 SPATA13 SPG7 SPINT2 SRCIN1 SREK1 SRRM2 SRRM3 SRSF11 SRSF5 SRSF6 SS18L1 SSR2 SSR4 ST18 STAG3 STK32A STK36 STX16 STXBP1 STXBP5L SUGP2 SUPT20H SYNGR2 SYNJ1 SYT5 TACC1 TAF1D TAOK1 TAOK3 TARBP1 TASOR2 TBC1D3 TBC1D3B TBC1D3C TBC1D3H TBC1D3L TBC1D7 TBXAS1 TCERG1 TEAD1 TENT2 TENT4A TET2 TF TFF3 THBS1 THBS3 THOC2 TIA1 TK2 TM4SF5 TMC5 TMEM131L TMEM141 TMEM74B TMEM98 TMOD2 TMSB10 TMSB4X TMX3 TNK2 TNRC6A TNRC6B TOMM7 TP53BP1 TPCN1 TPH1 TPI1 TPR TPT1 TRA2A TRANK1 TRIB1 TRIM46 TRIM9 TRIO TRO TRPC1 TRPC7 TRRAP TSC1 TSPAN9 TSPOAP1 TTC14 TTC17 TTC3 TTC8 TTI1 TTLL3 TTLL6 TTN TUB TUBGCP6 TUT4 TXNL4B TXNRD1 U2SURP UBA6 UBL5 UBN2 UBR4 UBR5 UHRF2 UNC13A UNC13B UNC45B UNC79 UNC80 USH1C USP32 USP34 UTRN VKORC1 VPS13A VPS13B VPS13C VPS41 VPS53 VPS8 VWA5B2 WASHC1 WDFY3 WDR17 WDR19 WDR35 WDR59 WDR73 WHRN WSB1 XRN1 YTHDC2 ZBTB40 ZDBF2 ZDHHC17 ZDHHC21 ZFC3H1 ZFR2 ZIM2 ZKSCAN1 ZMAT1 ZMYM2 ZMYND8 ZNF10 ZNF117 ZNF177 ZNF251 ZNF268 ZNF292 ZNF326 ZNF337 ZNF37A ZNF397 ZNF44 ZNF441 ZNF445 ZNF483 ZNF518A ZNF529 ZNF540 ZNF557 ZNF587 ZNF595 ZNF618 ZNF641 ZNF655 ZNF69 ZNF692 ZNF700 ZNF711 ZNF718 ZNF763 ZNF780B ZNF789 ZNF814 ZNF83 ZNF862 ZNG1A ZNG1B ZNG1C ZNG1F ZRANB2 ZSCAN25 ZSCAN30

Column: elife-101153-supp5.xlsx-table_S5-Neuroendocrine
Genes (60): A1BG AMER2 AP1S2 BASP1 BEX1 BEX3 CADM1 CAMK2N1 CBX1 CCDC88A CDK5R1 CEP170 CHGB CPE CRABP1 CRMP1 EIF1B ELAVL3 GKAP1 GNG8 HMGN2 HPCA IGFBPL1 INSM1 KPNA5 MAP1B MAP2 MLLT11 MYEF2 NEUROD1 NEUROD4 NFIA PALMD PEG10 PKIB PPP1R17 PRL PTMS PTTG1 RPRM SCG3 SEC62 SKA2 SOX11 SRP14 SRSF10 SSTR2 STMN1 STMN2 SYT1 SYT11 TCEAL9 TERF2IP TMSB15A TSPYL4 TUBA1A TUBB2B TUBB3 UBE2S UCHL1

Column: elife-101153-supp5.xlsx-table_S5-Progenitor
Genes (68): AKAP9 ANKRD11 APRT ARGLU1 ATRX ATXN7L3B BCL2 BCLAF1 BZW2 C1QBP CCT2 CHD6 DDX21 DKC1 EIF3A G3BP1 HES6 HNRNPAB HNRNPM HNRNPU HSF2 HSPD1 LARS1 MEX3A MSH6 MSI2 MTR NASP NCBP2 NELFCD NHP2 NOLC1 NOP14 NUCLEOLIN ODC1 PBX1 PDCD11 PDCD2 PEBP1 PHF14 PHF3 PNN PRMT1 PROX1 PRP4K PRPF38B PUM3 RPF2 RRP15 RSL1D1 RUVBL1 SHPRH SINHCAF SMARCC1 SORD SOX4 SSB SYNCRIP TAF1D TCF4 TRMT10C UBE2QL1 UNG WDR43 YBX3 ZFHX3 ZMIZ1 ZNHIT6

Column: elife-101153-supp5.xlsx-table_S5-Epithelial
Genes (48): AGR2 ANXA2 C19orf33 CD74 CD9 CRABP2 CYBA DDIT4 DEFB1 FGFBP1 FOSB GABRP GBP1 HES1 HES4 HLA-B IER3 IFI27 IFI6 IFITM3 IL32 JUN KRT16 KRT17 KRT18 KRT19 KRT5 KRT7 KRT8 LMNA LY6D LY6E MT-CO1 MT1X MYL9 RBP1 S100A10 S100A11 S100A13 S100A16 S100A2 S100A6 SAT1 SFN SLC2A1 TAPBP TM4SF1 TNFRSF12A

Column: elife-101153-supp5.xlsx-table_S5-Senescence
Genes (50): A2ML1 AHR CD177 CLIC3 CNFN CST6 DNAJB2 ECM1 EMP1 EPHA2 F3 GRHL1 ITGB8 IVL KLK5 KLK6 KLK7 KRT13 KRT6C KRT80 LCN2 LMO7 LYPD2 MACC1 MALL METRNL MUC15 NCCRP1 NDRG2 NIBAN2 PPP1CB PRDM1 PRSS27 PSCA RHCG S100A7 S100A8 S100A9 SAMD9 SCEL SLC60A1 SLK SLURP1 SLURP2 SPRR1B SPRR3 ST3GAL4 TAX1BP1 TIMP2 ZBTB7B

Column: elife-101153-supp5.xlsx-table_S5-G1S
Genes (45): ASF1B ATAD2 BLM CASP8AP2 CCNE2 CDC6 CDCA5 CDCA7 CENPK CENPM CLSPN DSCC1 DTL DUT FEN1 GINS2 GMNN H4C3 HELLS MCM2 MCM3 MCM4 MCM5 MCM6 MCM7 MELK MSH2 PCNA POLA1 POLD3 PRIM1 RAD51AP1 RFC2 RPA2 RRM1 RRM2 SLBP TIPIN TK1 TMEM106C TYMS UHRF1 USP1 WDR76 ZWINT

Column: elife-101153-supp5.xlsx-table_S5-G2M
Genes (54): ANP32E ARHGAP11A ARL6IP1 AURKA AURKB BIRC5 BUB1 BUB1B CCNB1 CCNB2 CDC20 CDC25B CDCA3 CDCA8 CDK1 CENPF CKAP2 CKS1B CKS2 DLGAP5 ECT2 FOXM1 GPSM2 GTSE1 H2AZ1 HJURP HMGB2 HMGB3 KIF11 KIF20B KIF2C KIF4A KIFC1 KNSTRN KPNA2 MKI67 MZT1 NCAPD2 NDC80 NUF2 NUSAP1 PLK1 RACGAP1 RANGAP1 SMC4 TACC3 TMPO TOP2A TPX2 TROAP TTK TUBA1C TUBB4B UBE2C
